Source: Rummagene, which extracts columns of genes from supplementary tables. Genes are given as human symbols even where the study used another organism, and not in the table's order.

Genes (10): CXCL10, CXCL12, ICAM1, IL10, IL2, IL4, IL6, MMP8, MMP9, VEGFA
Column: 12967_2024_Article_5406.nxml-Table_1-Analyte

Paper: PMC11191310
